Paper: PMC12982584
Source: Rummagene, which extracts columns of genes from supplementary tables. Genes are given as human symbols even where the study used another organism, and not in the table's order.

Column: 41598_2026_35427_MOESM9_ESM.xlsx-Small_Proteins-ensembl_id
Genes (15): UQCR10, TMEM167A, ATP5MF, VAMP8, UQCRQ, TTN, ATP5MJ, NDUFB3, TRIQK, COX6C, VAMP3, COXFA4, DPM3, ATP5MK, SEC61B

Column: 41598_2026_35427_MOESM11_ESM.xlsx-B_SEC61A_only-Symbol_SEC61A
Genes (156): PTPRJ, CANX, COLGALT1, UGGT1, GOLM1, MIA3, ERO1A, GALNT2, CDH13, CD70, ITGA6, TMED2, PVR, POFUT1, CGREF1, PTPRK, PRDX4, FSTL1, ERGIC3, ABCC3, MET, FADS2, TM9SF3, PCDH7, ERGIC1, TMEM43, IGSF3, P3H2, CXADR, STEAP3, CTSB, PRKCSH, BTD, TFRC, TMED5, PLA2G15, ENG, SDF4, TM9SF2, LPL, SGSH, CPM, CHID1, FBN1, P4HTM, GOLIM4, CD44, CKAP4, CLU, SLC39A9, BMP1, FKBP7, CRTAP, FKBP10, FAR1, MOSPD2, ERP29, HTRA1, SERPINH1, P4HA2, MUC1, ERAP1, HSPG2, YIF1A, FKBP9, FKBP11, CCDC134, LEMD3, PLOD1, ANPEP, FAM234A, SUN2, RNASET2, TOR3A, F11R, STX6, HEXA, BPHL, CXCR4, SLC2A1, SFXN1, ECE1, SEL1L, CALU, ADAM10, GPR180, ITGB5, ARSA, GPRC5A, TXNDC15, ABHD12, EXT2, GNS, COL4A2, CRELD1, HSPA13, APP, SLC20A2, DNAJC10, TMEM256, LRPAP1, GANAB, NUCB1, CLPTM1, ATP11C, HLA-A, CD55, HTRA2, FAT1, IFITM3, GPX8, AGRN, CTSL, LRP1, CD58, CLIC3, TXNDC12, CANT1, SERPINE2, HEXB, CTSC, GLB1, CTSA, TMBIM6, SLC30A1, RCN1, TMED9, SLC25A40, SUMF2, LAMC1, LAMB1, IL6ST, GPC1, WLS, CD46, SDF2L1, SIL1, DAG1, PLOD2, SUMF1, ERMP1, CNPY4, IKBIP, SEC61B, EOGT, ERP44, ERLIN1, CD99, CA9, DNAJC1, PTK7, NUP210, SCD, FRAS1, TOR4A, SCARB1
